Paper: PMC7370187
Gene lists read by software from the paper's tables and supplementary files (Rummagene). Names were converted to human gene symbols, whatever the organism studied; row order is not kept.

Column: ijms-21-04589.nxml--Code
Caption: was used in the present study. The composition of the library is shown in **Table 1**  Epigenetic screening library used in this studyA2A3A4A5A6A7A8A9A10A11B2B4B5B6B7B8B9B10B11C2C3C4C5C6C7C8C9C10C11D2D3D4D5D6D7D8D9D10D11E2E3E4E5E6E7E8E9E10E11F2F3F4F5F6F7F8F9F10F11G2G3G4G5G6G7G8G9G10G11H2H3
Genes (37): C7, C4A, F10, F9, DIO3, RLN2, F8, ACKR2, CENPX, F7, C3, DIO2, WHR1, ATP5PF, CD80, C2, NDUFA2, GPANK1, F2, F3, PLEKHM1, ARHGEF15, TWF1, MSH5, UBA7, BAG6, C12orf57, C6, C5, C6orf47, F5, MAB21L3, F11, CLIC1, SEMA4D, ENPP3, C9
